Source: Rummagene, which extracts columns of genes from supplementary tables. Genes are given as human symbols even where the study used another organism, and not in the table's order.

Genes (7): CDK2, EPAS1, MAPK8, PFKFB3, SYK, TNKS2, TYK2
Column: ci3c02031.nxml-1-Unnamed_0

Paper: PMC11214867
